Paper: PMC6032301
Source: Rummagene, which extracts columns of genes from supplementary tables. Genes are given as human symbols even where the study used another organism, and not in the table's order.

Column: ajpregu.00371.2017.nxml--Gene
Caption: values of ND/Sed group. Specific PCR primer pairs for each gene are shown in **Table 2**  Primer sequences for real-time PCR analysisβ-ActinMGAT1MGAT2MGAT3DGAT1DGAT2SCD-1
Genes (5): MGAT1 DGAT2 MGAT2 DGAT1 MGAT3
